Paper: PMC4835765
Gene lists read by software from the paper's tables and supplementary files (Rummagene). Names were converted to human gene symbols, whatever the organism studied; row order is not kept.

Column: srep24557.nxml--Gene_names
Caption: and Transthyretin were found to have different serum abundances in SVM compared to NSVM (**Table 2**)  List of the differentially abundant serum proteins identified in NSVM and SVM(a)SAA1APOECRPTTNNEBCPSERPINA3IGHG4HPXIGHA2ORM1CD14SERPINA1PLGOBSCNCLUGLG1SERPING1APCSHBDVTNHBBFGAAPOA4PRDX2TTRHPRALBAPOA1APOA2HP
Genes (29): ALB, APCS, APOA1, APOA2, APOA4, APOE, CD14, CLU, CP, CRP, FGA, GLG1, HBB, HBD, HP, HPR, HPX, NEB, OBSCN, ORM1, PLG, PRDX2, SAA1, SERPINA1, SERPINA3, SERPING1, TTN, TTR, VTN
